Paper: PMC7434912
Source: Rummagene, which extracts columns of genes from supplementary tables. Genes are given as human symbols even where the study used another organism, and not in the table's order.

Column: 41420_2020_Article_311.nxml--Protein
Caption: many cancers compared to normal tissue. Perhaps the most well-known are the mutations in BRCA1/**2**  A non-exhaustive list showing alterations to sensors, transducers and effectors of the homologours recombination (HR) pathways in hypoxiaNBS1MRE11ATMATRRAD51RAD52RAD54BRCA1BRCA2
Genes (8): BRCA1 BRCA2 RAD52 ATRX RAD51 ATR ATM MRE11
